Paper: PMC12527931 (part 2 of 3)
Source: Rummagene, which extracts columns of genes from supplementary tables. Genes are given as human symbols even where the study used another organism, and not in the table's order.

Column: 41594_2025_1616_MOESM18_ESM.xlsx-Ext_Fig_5b-hiPSCi_sgZNF598_downreg
Genes (673): PNPLA6, PRR15, ADAMTS13, GTF2E1, JUN, PLEC, LTBP4, MRC2, PWWP3A, SETD1B, WDR90, PCNX2, FREM2, USP22, ANKRD12, HPN, TBX15, NKAIN3, ARID2, RUFY3, NBEA, ETNK1, HTR1D, CBX6, P3H2, CALB1, PSME1, AJAP1, ZNF75D, SLC39A10, NRXN1, RBPJ, PITPNC1, DST, ARID3A, LRP2BP, CCDC150, PCSK9, VCL, KMT2E, ENO2, KLKB1, NPRL3, RYR1, TOX3, SYNGAP1, PCDHGC3, COL6A2, GLI3, ZNF467, BICD2, ZBTB7A, MUC4, AMH, FUBP1, DMPK, ZBTB8B, CAVIN4, SERINC5, AGO3, RFX5, HTR7, TTN, DYNC2I1, CBARP, TMEM64, SMARCA2, BHLHE40, SACK1H, GCNT1, SLC24A2, FAM20A, GRIN3B, SEMA3A, DPPA4, GIGYF1, COL6A1, PLPP1, LETMD1, IPMK, NFE2L3, NBEAL1, LZTS3, NBEAL2, GPR176, TPSG1, SLC16A3, CCDC102A, SREBF1, STAT6, PMEPA1, TRIM24, LIN28B, PHF13, USP32, GPR87, EDIL3, PYGL, GAA, FBN3, RALGPS2, LGR4, NOP53, APOBEC3C, LGALS3BP, PCDHAC1, RMND5B, ZFHX2, CPZ, HIVEP1, RBM14, ZNF512B, RESF1, MYSM1, ZBED11, CPXM1, PLPPR3, SLC17A9, PFKFB3, NID1, NIN, SACK1G, HS3ST5, MLLT10, SLC39A8, CLDN7, NCOA2, RAPGEF5, TMTC1, POU3F4, H1-6, KCNN2, MEGF10, TSPAN18, ZDHHC11, UNC79, ACTG1, CRYBG3, USP44, CYP2B6, PHIP, AMIGO2, MRS2, SLC25A29, GALNT3, MUC6, DMWD, FOXB1, MTA3, SHC2, PAK1, LEFTY1, SFMBT2, PHF21B, TBC1D8, SRRT, NFIB, EFS, RASGRP2, ZNF521, NARF, UBE2G1, MGAT4B, ADGRG2, TRIP10, SSH3, H1-3, HAS2, CBR1, SACK1F, SULF1, ZNF331, FRYL, KIF13A, SYN3, PRKG1, TRIM56, ATP11A, PPP1R12B, PLCL2, LIMCH1, CEMIP2, ZNF853, ISLR2, ASPH, SMAD2, NME2, ZNF598, CNMD, CACNG8, CXADR, PTPRS, ARHGAP42, ROR1, KDR, BRSK1, ATXN1, PTPRB, ECHDC2, AP5B1, BICD1, TNRC6C, SMAD7, SNTG2, DPYSL3, BMPR1A, PLOD2, FGF4, MYH14, PKM, SLC25A1, SAMHD1, FKBP10, HSD17B1, VAT1, CRLS1, FAT3, KCNK12, ZIC5, PHF21A, ZNF160, SLC16A4, STON2, SCARA3, COL9A3, CBLC, ARHGAP4, HOMER3, SNX25, MMP14, NOPCHAP1, TNRC18, FBXO41, ABCD1, DDHD1, EEF1A1, PCF11, IER3, EEIG2, CCND1, B3GNT7, APELA, GLTP, PLEKHG4B, ATL3, KCND2, TOX, MIXL1, ROBO2, AP1S2, FZR1, RSRP1, IFITM1, SPEN, TRABD2B, PINK1, RORB, MKNK2, LDHA, HEPH, MACC1, SPOCK3, KMT5C, DOT1L, GALNT17, RAB12, NKX1-2, PTAR1, KMT2C, UBE2H, FGF8, DR1, THBS2, DNAJA4, ROBO1, PITX2, MEX3A, USP9X, FGD4, TAS2R4, CDC26, ACTN3, CGAS, MARCKS, CLDN3, PROM1, ZDBF2, KCTD15, VWA1, TET1, SSBP2, PTMS, BLACAT1, BCL6B, ATP1B2, CPE, KCNT2, HHLA1, PLAAT3, RPRM, STC1, ARHGEF40, FBXL5, AACS, CFLAR, MAML2, CNTLN, SYT11, QNG1, PRTG, FZD8, TBC1D23, SLC16A5, PMEL, LRBA, FGFR1, PPP1R3F, CDKN1C, ZNF577, MSI2, ATRNL1, GPC6, NPY1R, SHISA3, FBXW11, FA2H, PDZD4, LRFN5, RGL3, CXXC5, NUDCD1, RABGAP1L, PPP1R10, PLBD1, GSDMD, RECQL4, DMXL1, AGO1, DRC4, EVC2, PLIN2, SOCS2, UGP2, TMEM259, DENND4B, ADCY6, CTDSP1, GPRC5B, LCK, PPP1R9A, WDR6, FST, RBPMS, PHTF1, PRAG1, PGM1, TIGD5, BAZ2B, KDM3A, IGSF9B, HTR2C, TSPYL5, TESK1, PLXDC2, MYL5, CELSR3, CASP3, CFAP95, GNAS, RCOR1, FAM149A, NR2F6, PHF23, CDH9, CDKL5, ALPG, ADAMTS7, WRNIP1, NFIA, PTPN4, ZNF649, NOTCH3, EDNRB, KCNG3, SNTG1, ALPK3, RNF213, BCOR, FIGNL2, BNC2, SMIM10L2A, SRPK3, FKBP8, CDS2, IRX4, LAMC1, PER3, SETD4, LRP4, HCN1, HSPB1, LAMC3, ZFP36L2, ZBTB40, PDGFA, UBTF, TUBB6, RIMS2, DDIT4, KCNMB4, ZDHHC22, TCF4, ZC3HAV1L, H2AC12, ESPN, TNFRSF8, H3C3, EBF2, OGDHL, H1-1, STXBP5L, MXRA8, VSIG10, TERF1, GPR161, WDR76, LOXHD1, HBD, COA7, FAM174B, MDN1, BICRA, ITM2A, YAP1, PVRIG, TMEM63A, ZNF827, LEFTY2, TCIRG1, MAP4K3, THBS3, PRDM14, BNIP3, LRAT, HDAC9, PTPRF, GDF3, NNAT, FN1, AP1G2, SBK1, CLU, PGK1, MEX3D, NIPA1, UBR3, GLI2, ZYX, ABHD12B, C1QTNF6, BEND4, UTF1, SKIDA1, TESMIN, HIVEP2, KIAA1549, INTS6, NTS, PDK1, KCNC3, CROCC, EMILIN2, SLC6A6, IGFBP2, CALCRL, LAMA5, MIF, PPP1R3E, ZDHHC23, SHPRH, SLC22A23, HEBP2, FBXL19, FAM227A, CHD3, DIP2A, LDHD, AGO4, PBX1, SERPINB9, ANKRD52, HELZ2, BMPR2, RAP1GAP2, OLFML3, NODAL, HSPA1B, ETS2, DLG4, ANOS1, OBSL1, CDH1, PCSK5, GJA1, VWDE, ZBTB12, RBMS3, COL1A2, COL7A1, SCUBE3, FGD6, PPP1R26, PSPC1, KDM6B, SALL3, SMAD6, SESN3, SLC2A1, EIF2AK3, SFPQ, BSG, RYR3, ZBTB4, ATP8B3, PGGHG, TMEM250, ITGB5, FZD4, MGAT4C, WDFY3, PFKFB4, PRRT2, NECAB1, LRP10, ARHGEF10L, ACADVL, DNM1, KCNQ2, PREX2, TRPM3, FASN, IRF2, GPC4, ABCA1, PPFIA4, LMNTD2, TBC1D16, GSTO2, MALT1, CD1D, PDPN, PLAAT5, KLF13, FEZ1, LRFN4, TXNIP, DNASE1, SCN8A, SLC4A8, TMEM165, ADGRV1, KCNC4, CCDC136, TLK1, DTNA, DNMT3B, JAG1, NYAP1, PPP1R3B, EPHB4, SLCO5A1, CA11, IQGAP2, NQO2, SYT6, SNRPN, RUNDC1, GRIK5, HES3, MYO15B, LGI4, RCC2, JUND, SEMA4A, P4HA1, IRAK1, SLC1A3, VARS2, DIDO1, SLC37A1, MAGI2, CNST, TENT4A, PCDH15, ANK2, IRF2BPL, PCDH1, PLPP2, TRAF5, APCDD1, PROB1, C1QL2, NPY5R, CCND2, SGSM2, MED14, SENP7, SERPINB1, MFGE8, ADRA2A, TJP3, PPP2R2B, CCDC91, B3GALT5, PCLO, CDC42EP4, CACNA2D1, PIP5K1C, CAPG, ETS1, AP2A2, ATN1, FZD5, KDM4C, MTCL1, TBCD, CLK3, ZYG11A, DDR1, LTBP1, VASH2, FAM124A, SYNE2, NPFFR2, SLC5A3, KNDC1, PIWIL2, NANOG, GAD2, COL18A1, PDE4D, ZIC2, DBNDD1, S100A11, PRRC2B, FLT1, SOS1, ERF, CSPP1, DAZL, IGLON5, COL20A1, MBD3, NRBP2, GRAMD1A, GNA14, HES1, RIN1, YPEL4, ID1, BST2, OBSCN, THRB, PDK3, DOCK6, MGMT, SAMTOR, HSPG2, RND2, JADE2, IGSF8, INSYN2A, STXBP5

Column: 41594_2025_1616_MOESM18_ESM.xlsx-Ext_Fig_5b-hiPSCi_sgHBS1L_upreg
Genes (700): ASS1, PKP4, BACH2, TELO2, DYNC1H1, ADAMTS1, MRPS35, CDH11, XPO5, WDR77, UCHL1, ZNF43, RAB11FIP1, EIF3D, ARL8B, GTF2H3, SGPL1, IFRD1, TBL1X, ZNF664, DDX21, TNPO1, UBXN2B, ZNF850, FANCE, LAPTM4B, PLRG1, C4orf46, TIMM50, SMPD4, AGO1, FZD5, CCT7, PDCD2, IGF1R, MRS2, NTN1, XBP1, ADD1, NODAL, ACSL4, HS6ST2, LAMB1, SLC25A36, PWP1, PCBD2, OGFOD1, PLEKHG3, PRMT5, STOM, PLXNA1, ST3GAL1, ALDH1L2, PTCH1, TTC39B, GTPBP4, MCM3AP, HGS, NARS1, SPARC, ARFGEF3, SH2B3, CDK6, SURF2, H2AC20, NUCKS1, KMT5A, LZTS1, ZNF22, FTH1, BMS1, SESN2, PCID2, SLC7A3, ADM2, TMEM268, NRP2, YJU2, DNAH11, RPL10, GCNT4, H2BC12, PSMF1, CEBPZ, SCD, RBBP7, SMG5, ARSG, RBL1, ATP6V1B2, CDC42EP1, DYNC2H1, CDCA8, RGMB, LRRC47, SLCO2A1, DLGAP3, GAN, SBF1, MTO1, PRPF19, SNRNP200, SLC1A1, CPSF6, CEP68, MYL6, POLR2B, ATF5, SLC29A1, ZNF263, ADNP2, HTT, HNRNPM, ATP6V1A, OGA, AUNIP, GPX8, PEX26, TMEM63A, TAF15, GCN1, ESPL1, ADAMTS5, ALDH2, RPL37, ATXN7L3B, GARS1, FRAS1, TMEM167A, HEG1, NIBAN1, EIF5, H2BC21, PSAT1, PALM2AKAP2, ATG13, RAN, PPP1R15B, USO1, TUBE1, FGFR2, HAX1, LRP1, CAPZA2, CALD1, RPL29, EAF1, PIGG, RELCH, FUT1, BSN, SDC2, CEBPG, CNOT12, CYC1, LIMK2, MKX, TAGLN, RANGAP1, FYN, RLIM, TXNRD1, TGFBR1, EIF1, RYR1, HERC1, ZNF460, POLR2G, TSEN15, C12orf57, CAV1, CAMK2D, MTHFD1L, RPAP1, TENM4, FOXL2NB, BOP1, TOMM22, UPP1, TRIB3, PSME3, MTHFD2, PRODH, CS, IPO11, AFF2, RPL10A, PCK2, SP1, H3C2, LARS1, AKAP8L, GAPDH, RRP12, EIF3M, FECH, H1-5, YTHDC2, CAPN1, ITGB5, NOL7, CSRP1, PLK2, CPNE3, JDP2, GHITM, NSUN2, DDX1, EMC1, FGF2, SKA1, HNRNPK, CDCA7, MRPL9, H2BC8, HS3ST3A1, SLC38A1, RNF138, TIMM44, MDN1, YPEL5, PINK1, CCNL2, NCAM1, ZNF451, TNS1, ARMH4, COPB1, VIM, DTX4, DDIT3, SCCPDH, NHSL1, SLC39A14, CPNE1, MRPL2, RPLP2, VEGFA, NFKBIZ, AP2M1, AARS1, ARHGAP1, PGAP2, TMEM131L, HMGN2, PPTC7, MAN1C1, SNX5, RAB2A, ITPK1, INHBE, CIRBP, POLR1F, RTCB, HSPA13, ATP1A1, PTPRK, MAP2, HEATR1, SEC16A, RBM5, GRB10, KCTD12, UBIAD1, EIF2S2, SUPV3L1, SAMD4A, ZZEF1, ARFGAP2, NBR1, MOCOS, EEF1A1, SPP1, YTHDF1, NFE2L1, EIF4A2, GNAO1, ACSS2, PRIMA1, SLC1A5, TMEM200A, HERPUD1, SLC25A13, HRK, OPLAH, SOCS7, PRTFDC1, NAV3, IQSEC1, FAM107B, NUP188, SLC5A6, PPP2R2C, H3C10, ADI1, TSR1, U2AF2, CSTF3, DDX3X, THBS1, VEPH1, MRPL20, MRPL37, SZT2, RYR2, ACLY, GCC2, FOXL2, C1orf226, FKTN, NAA50, PELP1, ADGRB2, PSPH, CACNA2D3, DDX18, RNF187, EIF2S3, GABPB1, NDFIP1, TUBB6, MPRIP, TTC28, GTF2IRD1, FOSL2, EMD, PABPC4, EPS15, LCOR, TLN1, H2AC25, ETF1, SLC16A9, PDCD11, BLTP3A, UBR4, CHMP1B, CNOT1, PCBP4, DHCR24, RAD21, TARBP1, GPT2, MLX, RPS5, ZFAND1, CARS1, TCEA1, PKD1, FARSB, ZNF469, EMG1, WARS1, LRP1B, MXRA5, AGRN, LASP1, ARRDC3, CEP120, COL6A3, H4C5, LANCL2, CREB5, ATXN10, STAT5B, ATAD2, TRAPPC4, NUP93, VPS52, FANCD2, CHAC1, CEBPB, NUAK1, ACAT2, CNTNAP3, NOS1, ENTR1, ZNF283, MYL9, CAD, CYP51A1, XYLT1, RSL24D1, NCOA7, PES1, PRPF8, FTL, EXOSC8, EIF4EBP2, YIPF6, SMOX, ENTREP1, ANAPC5, WDR5, NOS1AP, ZNF805, SH3BP2, SERPINH1, GPC4, ATF3, RPS12, CCT3, EEF1B2, MAP1B, TCF19, SLC7A5, C11orf58, HIPK2, ZNF264, LRRN1, POLA1, BET1L, CLIC4, PNMA2, GGNBP2, NXN, H2AC6, MMP2, ASB13, PRICKLE1, PDE3B, SCN4A, PARM1, CNTNAP2, SLC34A2, ARHGAP28, RHNO1, SDC3, IQGAP1, SIPA1L2, CFL2, ERN1, DUSP3, LIN7C, VCAN, CSDE1, CBX4, GATAD2A, EIF1B, FERMT2, ECHDC1, RARRES2, PPP2R1B, CTH, PHGDH, PTPN1, HMOX1, GRPEL2, IARS1, RNF141, CACNG4, ZBED3, U2SURP, COQ3, SRM, ZNF592, FANCG, TUFT1, PHKA1, TBC1D5, SCARA3, KCMF1, NUP155, INSM1, TFAP2C, OGT, IPO5, FKBP1A, ZNF268, CDC20, LONRF2, WIZ, CDC16, ATPAF1, EIF4EBP1, LITAF, ODC1, EPM2AIP1, CDCA5, SEMA5B, UHMK1, EPRS1, CDC6, PKDCC, MEST, ATR, MDM4, NQO1, YARS1, PEX5L, ABCE1, IDH1, STOX2, CD55, PANK3, NHLRC2, H2AC8, FLNA, PPP1R16B, RGS7BP, RAB3GAP1, RBM3, ATP5F1B, EXPH5, CDC25A, POMK, MYO5B, NUP205, RPLP0, H2BC17, SPTAN1, TRMT1, NCOR2, FLNC, ASNS, PLXNA2, SRD5A1, DOP1B, RPL22L1, SF3B3, MRFAP1, YWHAQ, PCM1, TTC39C, HMGCS1, PXN, HSPA9, ESYT1, ORC1, H6PD, UTP4, IQSEC2, TRIM28, SMARCA2, TEAD1, H4C9, TPM1, EIF4G1, CDH4, H2AC4, SLC9A8, POLD2, PCBP2, EFTUD2, MRPL11, H2AZ1, SERINC1, ZC3H7B, TES, STC2, SEMA3C, SSU72, PYCR1, TOMM70, KANSL2, ERBB2, LIN28A, PTPN14, CEMIP2, KIF1A, ZCCHC8, RIOX2, VLDLR, RPL4, SLC7A1, MCM6, SLC30A1, LRPPRC, CLTC, MAFG, KARS1, EIF5A, SLC43A1, H2AC11, ATF4, STK40, MAP4, SART1, LSS, SLC25A3, PLD3, SLC6A9, MVB12B, IFFO2, EIF6, ZFR, ATXN2L, MT1X, URB1, RNF41, DACT1, ABLIM1, TMBIM6, LRRN2, SPTLC1, ADAM9, REEP4, GDAP1, LPGAT1, KIF26A, SLC12A9, TLN2, H2AC17, AKNA, MMP24, TRIP13, PTPN13, KNTC1, PPP1CA, SSRP1, SLC3A2, SELENOI, BCAT1, PRMT1, ESRP1, ANXA3, SRSF5, PELI2, SMURF1, WIPI1, STK39, FASTKD4, CCNT2, CALCOCO2, EIF4G2, DMTF1, CALN1, CDH2, SLC38A9, SEC61A1, LRP8, SYT10, TARS1, PIEZO1, ATP9A, SARS1, MARS1, DESI2, GOT1, YME1L1, RNF126, ADAM19, TBL1XR1, RNMT, TAF7, HUWE1, SHISAL1, TSC22D3, USP53, CSNK2B, DTL, PPARGC1B, PPP1CC, TSN, HOMER2, PBRM1, DPP8, PSMD13, NFASC, ARHGAP19, RPS6KA2, MED24, NDUFA10, LRATD2, SACS, RGS16, CKAP5, SHMT2, ANAPC1, ARHGEF17, LMX1B, SLC1A4, EBF2, FERMT1, MAL2, RHBDD1, RARS1, TP53, XPOT, UTP20, TIMM8B, RIMS3, SLC7A11, LARP1, NUP160, XRCC6, FOXO3, RPL7, PRUNE2, NCDN, SNTB1, PMAIP1, H2BC11, FOXO4, MTOR, MCM5, H4C2, MDC1, CBX5, STYXL1

Column: 41594_2025_1616_MOESM18_ESM.xlsx-Ext_Fig_5b-hiPSCi_sgHBS1L_downreg
Genes (661): CNPY3, MAS1, BAZ2B, ITPR2, TRIP10, WSB1, HIVEP2, COL7A1, RPS29, KDR, ZMYND8, MT-CO1, CYB5A, RGL2, HSPA2, MTA3, POFUT4, LGALS3BP, RBM12B, CNP, ITPRIPL1, CRLF1, SFRP2, ZBTB40, PDK3, ADAMTS19, NDUFB4, KCNMB4, FADS1, UGP2, ZIC2, CXCL12, ADAMTS7, AMD1, GLUL, ZNF165, LAMC1, SALL1, MYCN, BTBD2, ERO1A, EFS, CKB, PRAC1, DNMT3A, LDHA, HES3, BNC2, RAP2B, CFAP95, ADAM10, DSP, IL17RD, EARS2, PHC1, CPT1C, SBK1, TNIP1, RGS14, RPS8, PIEZO2, CHST11, VWC2, JADE1, CAPG, L1TD1, LPCAT1, WFIKKN1, AHDC1, DNAJA1, ID2, LRFN5, PRP4K, PODXL, GJC1, HSPE1, HSPA8, IRX2, ASF1B, ZC3H13, PPP1R10, HAS3, RBM12, SORT1, KCND2, TMSB15A, FAM162A, LARP7, KIAA1549, CD9, KDM3A, TUBB4B, FN1, KCNN2, PLCD1, KDM2B, LIN28B, RAB3A, PAK1, NOTCH1, PGM1, GPR176, SATB2, MBP, RBM7, SCRN1, SMC1A, GTF2E1, RIGI, EGLN1, CDS2, LMO7, GLS, LRAT, KPNB1, PWWP3A, SFMBT2, KRT8, NLGN4X, FOXK2, TLE5, MT1G, SFPQ, AQR, KCNH8, STMN1, H2AC12, DNMT3B, IFITM1, SLMAP, SHROOM3, RABGAP1L, HDAC1, ARID3A, SFRP1, RNF213, CDH1, HEXIM1, PHIP, CRABP2, PLXND1, NECTIN1, HSPA1A, SLC39A10, LDB2, ARID1A, PRKCG, BCL6B, RCOR2, TRIM24, EHD2, PLEKHA2, IRF2BPL, PSPC1, FZD3, INPP5F, IGF2BP2, IQGAP2, NANOG, CACNB3, NR5A2, NIN, FRYL, EMSY, ZNF521, MBD5, RAPGEF5, DNAJB1, SLC6A6, STAT6, LMO3, APELA, ZNF608, OLFML3, MACC1, ZNF248, HAS2, PBX2, UNC5D, SOX2, CELSR3, PLEKHA4, NASP, GJA1, FBRS, QNG1, MT-ND3, ZNF217, PLIN2, KCNQ2, MEX3A, NME4, KCNC3, BNIP3, ANXA6, PDGFA, HPN, MCL1, HSD11B2, PHF3, CALR, SALL3, MANF, MT-CO3, SLC16A1, FKBP1B, MKI67, NTS, GRIK5, PRDM14, FOXN3, RPS24, DFFA, NEFM, FOSL1, PPFIA4, PDZD4, CACNA1A, RBM14, ZIC1, DTX2, SYT6, DDX17, ASPH, TRIM13, CRYBG3, MGA, HIP1, UBE2H, H1-0, HHLA1, GSTA4, TJP3, GDF11, PNN, IGLON5, APOBEC3C, PIP5K1B, SRSF7, NCOA2, NETO1, CD24, TAOK3, TOP2A, SERINC5, NOTCH3, NT5DC2, SRRM1, ZNF649, CHD8, UPF3B, ACTN3, DCP2, COL11A2, G2E3, GGA2, ID3, CEP250, GLTP, COL6A2, HACD3, NUDCD1, THY1, SEMA5A, SMARCA1, KAT6B, FKBP5, PTPRB, ACADVL, CCDC136, CHMP2A, ERVMER34-1, SKIDA1, HES1, ADGRA3, DEAF1, ATP5PD, EDNRB, MUC4, NSD2, HSPH1, PRICKLE3, USP9X, STC1, TLE4, KMT2C, EEIG2, SYT11, GNAS, USP32, MAT2A, TNFRSF8, RBMXL1, MTAP, MMP16, TERF1, GPX4, MYO1C, VENTX, TUBA1C, HSP90AA1, P4HA1, ATP1B2, SLC24A2, PGAP6, MT-ND5, LAMA1, LZTS3, BNIP3L, CEP128, ABCA7, RPS11, EVL, DSEL, NIPSNAP1, NKX1-2, SPEN, PFKFB4, TRABD2B, SLC2A1, INTS6, ARGLU1, SORBS2, EPS8L2, TRIB2, IGFBP2, YEATS2, TTYH3, FSBP, UBTF, DBNDD1, HIVEP1, SYNE2, MAGI3, SLC16A3, ANKRD12, RARG, ARRB1, TRIML2, PHF14, HELZ2, ATXN7L1, ACOT13, SYT1, CA14, SLC22A23, KRT18, ATP11A, RBPJ, DYNC2I1, ARID2, RBM25, LGI4, TOP1, SULF1, ZNF770, SACK1H, SRSF3, PDP2, UTF1, MSN, FSCN1, EML3, GOLGA4, APOE, TNRC6B, DBT, PPP1R3B, PBX3, BEND4, L1CAM, CCDC117, RASGRP2, S100A13, ZMAT3, NECTIN2, HSPG2, UBN2, ZNF462, NELL2, KDM4C, HNRNPR, SIX3, SEMA6A, GDF3, PDIA4, PNMA8B, GPR162, CXXC5, PTTG1, ADGRL2, MYO15B, SALL2, NNAT, HDAC4, PFKFB3, NARF, BAZ1A, SERPINB9, AP1M2, CAMKV, BICD2, UNC13A, BCORL1, IGFBP4, PLA2G3, CCND1, PRPF38B, GLI3, STON2, RASL11B, CORO1C, COL1A2, LTBP1, TMC6, PXDN, VRTN, JADE2, PTPRZ1, INPP5D, PCDH10, PHLPP1, ORAI3, ADAM22, MT-ND4, MEX3D, PTPN4, CD82, GPR161, ZNF483, PCBP1, PEAK1, ERRFI1, MFGE8, CBX1, ZBTB46, H2AX, CDC14B, IVNS1ABP, PLPPR3, CCNJL, QPRT, TMTC1, PGK1, WDR76, CHST6, PUM1, EP300, IRX4, ERVH48-1, PTMA, RORB, CTNNA2, TRIM56, TNNT1, FAT1, CBR1, CCNG1, ZNF467, MED14, PPP1R9B, LRRCC1, PIK3AP1, HSPA1B, CCND2, IER3, PTPRS, UBE2G1, IGF2R, TCIRG1, MAGI2, CARMIL1, CLK3, ADGRL1, NID1, CPT1A, GRPR, PLEKHA8, PPP1R18, SRSF2, LDLR, CTBP2, MTCL2, SLC25A29, RAB25, JARID2, USP44, RPP25, AMH, SHC3, TMSB4X, MIDN, SLC5A3, MEGF10, SLC8A2, GSDMD, PBX1, OBSL1, TSPAN14, UST, PLPP2, CCDC88C, SOS1, TCF4, BEND3, LCK, NPR1, VASH2, SLC2A3, DNAJB6, CHEK2, MT-CYB, MYH14, PAPSS2, MYO6, HEPH, SAMHD1, CALM3, HBS1L, CHD3, EZR, DYNLL1, QSER1, BAZ1B, WFDC2, SETX, ENO2, ALPK3, P3H2, ATP8B3, KCNK12, TMPRSS11E, TOR4A, COA7, IDH2, OBSCN, ROBO1, ADGRA2, RLF, UHRF1, PSIP1, PYGL, CYP2B6, SGSM2, ADCY6, EDIL3, GRIA4, MMP14, S100A11, PLEKHG5, UBAP2L, H2AJ, MFAP1, BRWD3, C1QTNF6, SOCS1, KLKB1, PPP3CA, CACNG8, COL9A3, COL6A1, CGNL1, ST6GAL1, DSE, NLGN2, CFDP1, TSHZ3, PIPOX, SLC4A7, FGFR1, PCF11, ZFP36L2, AP5B1, GABRB3, CDKN1C, PSME1, BRSK1, CD74, HOMER3, NQO2, BMPR1A, MMP17, IRAK1, PTPN6, PKM, HSP90B1, LUC7L, PMEL, FOXD3, PNISR, PCYT1B, PDK1, MAML2, CD200, RFX7, PHTF1, SLC39A8, CA11, RPA2, ABHD12B, ZNF385A, TMEM123, ZNF473, RPRM, RPL13A, TMEM132B, PRMT2IP, HECTD1, KMT2E, HTR7, PTMS, GNG4, TBX15, ISYNA1, PRRC2B, SRRT, MRGPRF, RPS18, ZNF638, RTP1, FAT3, PTPN12, SLC17A9, H1-1, CTSC, PLEKHG2, HNRNPF, HMCN1, ZNF589, ZDHHC11, ZFHX2, PLOD2, CBLC, DOCK2, TET1, RND3, BHLHE40, ACTMAP, SELENOW, B3GNT7, RGL3, SHISA3, EIF3A, MARCKS, CTTNBP2, PRRT2, GPSM3, ZNF281, SYNGAP1, SLC7A8, ITGB1, GNAI2, APP, PROM1, GSPT2, PNPLA6, NR2F6, IL4R, SSB, NBEAL1, SOX4

Column: 41594_2025_1616_MOESM18_ESM.xlsx-Ext_Fig_5b-HEK293i_sgZNF598_upreg
Genes (322): ATRNL1, MMS22L, SH3YL1, SUN2, ZNF530, CSNK1D, KDM5B, ZNF318, THBS2, ARL10, ZNF749, ZNF850, ZNF274, MXD4, CRIP2, VARS2, ZNF234, CARD8, CARMIL2, CALB1, SH3BP2, TRIM56, ZNF140, LAMC3, PRPH, CBFA2T3, IL12RB2, ARC, NCR3LG1, DNAJB2, MYORG, NEMP1, SLC7A11, SQSTM1, C18orf54, NEK9, WDFY3, TKFC, LAMA2, PLCB2, STX3, GPR50, AKNA, DNAJC6, PLEKHG4, CTDSP2, OGA, CASTOR2, ZNF329, PINK1, IGSF9B, KANK2, PTPDC1, LRIF1, COL6A2, YPEL3, INSR, TMSB15A, EEF1A2, SLC5A3, STMN2, GAS2L3, KLHL36, TNKS, QRICH2, SRGAP3, NRARP, ZBTB4, ZNF136, PAN2, ANXA1, MVB12B, CNTN1, FRMD5, ZNF875, ZNF772, RBM47, GATA2, LSR, IRF2BPL, NOTCH3, KRT8, KIF1A, RNF14, AHNAK, UPP1, DHRS2, IGF1R, ZCCHC24, FOSL2, DOT1L, DDR1, UNKL, RACGAP1, TACC3, PRRC2B, KLF3, FGFR3, GPAT3, HLA-B, TASOR, FOXO4, HSPA8, COL6A1, ZNF180, DUSP8, ZNF638, CTBP1, ULK1, BCL9L, ASPNAT, ABCA3, FGD4, CD59, ZNF76, ZMIZ1, ZNF268, DSP, SIX4, TRIM2, ALOX5, ZNF134, ZNF585A, UPF1, RHOU, ZNF382, FOXN4, ZNF569, ZNF154, GADD45B, SEL1L3, AGPAT4, SYNE1, SLC12A6, IKZF3, SMG5, MBD5, ZNF551, LONRF3, KRABD2, ATXN1, MYO15B, PERP, C12orf57, IL6R, SLC22A5, SPANXN3, OPRD1, SYT14, PLEC, ZNF559, ZNF532, TMEM184A, CXADR, RANGAP1, BCORL1, ZNF607, NEDD4L, ARID3A, SVEP1, GRIP2, UVSSA, PLEKHA7, KLHL24, ARFGEF3, AKAP6, ATP2B4, RXRA, NOTCH1, LPCAT1, CARHSP1, ZNF26, TUBB2A, ZNF404, PLAAT3, METRNL, E2F2, ANKRD17, ZNF577, PWWP3B, ZNF568, NEBL, AURKA, CSRP1, CXXC5, TGFB1, KIF26A, ZNF227, RGS12, PCLO, ZNF516, CORO2A, SEMA4D, ZNF586, HECTD4, PARD6G, FOXF2, MORC2, HES2, TET3, ZNF229, RYR2, ZNF226, KLC3, LMTK2, HOXC4, ABCD1, NES, TACC2, DCLRE1A, GSE1, OBSCN, MT1G, SPHK1, KLF13, ZNF256, MYEF2, RFX3, LONRF2, HEMK1, S100PBP, CEP170B, FAM114A1, COBL, KRT18, SMAD3, SLC12A7, H1-0, SRGAP2, AFF1, COL7A1, NBR1, MDC1, TXNRD2, HIRIP3, ADGRG6, TENT5C, PLEKHA6, SAMD12, LRPAP1, MOSPD1, GSN, ZC3H6, DUSP3, PUM1, DNAH17, ZBTB46, ACBD7, RPL9, DTX3L, NSD1, RUFY3, RASGEF1B, CELSR3, NABP1, ZNF84, PLXNA3, CSTF3, RYR1, MGA, ZNF776, STON1, LMX1B, EVC, CASZ1, N4BP3, PDE11A, LMOD1, FN1, ZNF264, SFXN3, ZNF426, RAP1GAP2, CDCA5, NTN4, LYST, ZNF550, CHRM3, OVGP1, ATP9A, PTCH2, SHROOM3, NECTIN4, HIC2, RERG, TNK2, NHSL2, ZNF549, DLG5, TBC1D14, POLN, PHLDB1, AP5B1, TMEM129, USP22, PIGV, IER2, TOR4A, MGAT4A, PARP9, TUG1, SALL4, PCF11, KANSL3, TYSND1, NKD2, MED22, DNAH6, REPIN1, SAMD11, GP1BA, TMEM107, DNASE1L2, ZNF891, MAFK, ITGA6, RAB3IP, SAT1, PPP4R3B, CFAP44, NSD2, ZBTB20

Column: 41594_2025_1616_MOESM18_ESM.xlsx-Ext_Fig_5b-HEK293i_sgZNF598_downreg
Genes (887): SRPRA, TYMS, HNRNPH2, SREBF1, NUCKS1, CD2AP, SUB1, PMAIP1, FSCN1, ZNF711, CCT7, NDUFAF2, ZWINT, LMNB1, ATF4, FADS1, SNRPF, NFE2L2, UTP14A, ACACA, EIF2S1, CAPRIN1, MAP1B, BPNT2, CHCHD10, PA2G4, TKT, IGF2R, SHMT2, MYC, CDC6, KTN1, HNRNPUL1, NSMF, SACS, NDUFA10, SLK, GNAS, WDR46, KIF23, PRPF8, PBX1, TRA2B, TALDO1, XRCC5, APEX1, MPV17L2, TRA2A, DNMT1, CACYBP, PNN, FDFT1, DBF4, PRPF40A, FKBP3, ITGA4, NONO, HNRNPL, RPS3, LIN7C, WLS, TTLL12, TRAP1, MLYCD, SEC62, MYBL2, ST13, CCAR1, ANKRD52, EIF5A, ECPAS, HMGN3, PSMD12, YARS1, MRPL42, TBX18, SLC4A7, UTRN, EIF3B, CEBPZ, PAXBP1, ABCE1, RPS15A, TPT1, CLNS1A, RAB18, DPYSL5, SLC7A1, DCTN1, JPT1, POLR3G, STUB1, SUPT16H, RCC2, YWHAE, NUP155, SOX9, TPP1, TRAK2, PRPS2, BNIP3, STYX, PDCD5, PRKDC, PDZD8, CALU, POU3F3, CLSPN, HMGCS1, WASHC5, PFDN2, CCN1, SUPV3L1, GATAD2A, RASEF, SAE1, TOP2B, CSE1L, TSR1, MCMBP, ATP6V1G1, TMF1, PABPC1, TPM4, GLUL, SRSF6, PRKAR2A, DNAJC8, SRSF2, GNB4, PDP2, PTP4A2, LDHA, CCNT2, ANXA2, PFN1, PRMT6, SSR3, HK2, NDUFV1, PAK1IP1, PITPNB, DEPP1, DHCR7, IVNS1ABP, KDM1A, KPNB1, COLEC12, NCAPD3, LAMC1, CDKN2A, SND1, SLC30A1, SLC20A1, MT-CO1, FASN, PSME4, MT-ND6, PRKCSH, SET, ACTR2, TPM1, STK26, EIF4A1, MRPL19, YWHAB, CYP51A1, CHMP2B, GOLM1, AK2, EXOSC10, NOP16, DDX1, RB1, LRATD2, ABCF1, WDR12, SLC39A10, HNRNPH3, DDX10, ATAD3B, PWP1, PHC3, PSMD14, MAPK1IP1L, DCUN1D5, CCT5, PCNA, PDE3B, SRP54, TOE1, HNRNPU, SEC61G, RBBP7, NRDC, COL4A1, MDN1, ZNF275, HMGN5, SRSF3, CFL1, SRRM1, PSMB4, HOMER1, EFCAB14, MCM7, LONP1, CCNG1, HIF1A, CLK2, RPS7, PLOD2, CDK16, BDP1, SF3A1, RANBP1, DNAJC11, BAX, AKT1S1, RWDD1, SON, PAICS, AGO1, LMAN1, RPL5, EIF1AX, TBCA, UQCRH, OPA1, TUBE1, CCDC124, MTF1, FBL, NEFM, RPL14, NR4A3, TIMM8A, SLC38A7, GLUD1, EXT1, NIFK, STRAP, GTPBP4, PNP, DAZAP2, CDK12, FASTKD3, PHGDH, MT-ND5, SFPQ, NOL6, CCDC47, ID4, OSBPL8, RAB5C, TLE4, EPB41, TUBA1B, AZIN1, TIMM23, ADGRL1, PRPF31, MTREX, ASCC3, HSPA14, MTHFD2, RTRAF, EIF3J, MATR3, RADX, ERO1A, HMGCR, ILF2, MTA1, VDAC1, SIRT1, CDC42, HDLBP, PTBP2, MT-ATP8, TRIP12, RSRC2, EPB41L2, ATP5PF, SLC30A7, IQGAP2, NOL8, CCT3, HSPA4, CCN2, EXOSC6, IARS1, RPL11, MATK, GAS1, DHX37, RIOK1, CKS2, ACTN4, ANP32E, NAT10, MOCS3, SMARCA5, CDC42EP1, MAGOH, AP3D1, SUGT1, SLC16A1, MRPL3, AMMECR1, TPR, WDR43, H4C5, ERGIC2, NEFL, DYRK2, ATP5IF1, PCSK5, HSDL2, PRRC2C, SMARCA4, NME1, MORF4L2, METAP2, HNRNPM, TMED5, MXD1, ACADM, PSMA3, UGGT1, SRSF5, USP15, RHOB, ITGB1, DBI, CDCA7, PPIA, CAD, MT-ND4L, GALNT13, KPNA6, GCC2, FBN2, COL4A2, C11orf58, TIMP3, PRP4K, GPATCH11, SCD, NOC2L, HSPD1, NACA, PRELID3B, CRABP2, RPS6KB1, GSR, TOMM40, ARK2C, UHRF1, HCFC1, MRTO4, UTP11, SEPTIN7, SRRT, SQLE, MYH9, CARM1, LUC7L3, YWHAG, SNX3, GNL2, SH3GL1, ARPC2, NSRP1, RSL1D1, TRIB1, FKBP4, PTGES3, AP3B1, UBLCP1, POLE3, CAP1, KHDRBS1, ILF3, KNOP1, ESF1, MYO10, BEX3, PSMA5, PSIP1, EIF2B3, GPATCH4, GTF3A, BCLAF1, RPL36, SFXN1, CALD1, FADS2, GNG4, TUBB, UPF3B, TCEAL9, TXLNG, FAM222B, HMGA1, CSDE1, IDI1, DSC3, TFAM, SRSF11, NUCLEOLIN, SEC63, CCT8, RAB7A, NPM1, MT-ND1, AASS, UCHL5, SAMHD1, GDAP1, DHCR24, PPIH, TNPO2, SRSF4, NFIA, REEP5, DAZAP1, EBNA1BP2, ROBO1, ACAT2, ELOVL5, CPAP, HNRNPC, ATP6V0E1, ZC3H13, TUBB4B, NOL10, PABPC4, HELLS, GNL3, C1QBP, SUMO3, GPI, DLC1, DROSHA, ADK, TPI1, CBX1, DNAJC2, RAD23B, CEP290, PFAS, USP1, CTCF, MAK16, IQGAP1, SYNCRIP, DLAT, TLE1, HNRNPA2B1, NASP, EIF2S3, PAK2, OLA1, PPP1R14B, SOD1, PHB2, SMC3, UTP15, PAFAH1B2, NDUFB10, CA2, ENAH, PPP1CB, SNRPG, SF3B4, H2AC6, IBTK, ELOA, SNRPD1, GNB1, KDELR1, TYW3, NSUN2, SPRED2, CCT4, MTOR, PAPOLA, ZNF598, SMARCC1, UBE4A, PTBP1, ZBTB7A, COA7, LTV1, PHF14, LRRC59, STT3B, FARSA, TNC, ATAD3A, PARK7, RPS2, CHERP, ACTR3, BNIP2, POGK, SUMO2, TCERG1, ARL5A, TPM3, MTHFD1L, SPEN, CCDC34, GNL3L, EIF4G1, HDAC2, HNRNPK, EIF3I, SRSF7, CTPS1, PPA1, STT3A, RBM25, DGKH, YBX3, SNRNP70, RARS1, AHSA1, AKAP9, ACLY, TM9SF3, PANK3, RRP1B, MT-ND2, REV3L, RPF1, CDC73, MAT2A, EWSR1, PFKP, EMSY, ASPH, MRPL47, ERBB4, STRBP, CHD1, UBAP2L, YTHDC2, TCP1, ZNF777, ANKDD1A, HERPUD1, ATP5PB, CALM3, SNRPA1, ALYREF, RIF1, ARL13B, DEK, DDX5, UTP6, EPRS1, WARS2, ELAVL1, KIF5B, EIF3G, GAN, DKC1, EFHD2, MTHFD1, TMPO, NOL11, PEBP1, TUBA1C, TDG, UBXN1, PALB2, STIP1, HNRNPAB, EIF2S2, ADAMTS1, HSP90AA1, PRKAA1, CCND2, ATP6V1F, LDLR, DCTPP1, HSPE1, DGKE, HSP90AB1, PPM1G, PSME3, RUVBL1, SLC7A5, WBP11, ZC3H15, MARCKS, HNRNPA1, M6PR, PSMD6, KHSRP, CACNA2D1, NAMPT, MCM9, LRRFIP1, CDC5L, DDX3X, MYBBP1A, SNAI2, NAA15, PUM3, DVL2, CHAMP1, RPS23, RPL27, COPS3, TTPAL, RPL36AL, PRDM6, FARSB, PEG10, DDX21, SF3B1, HEY1, H4C8, RPL23, GSPT1, SMC1A, GAPDH, CSTB, SSB, CLTC, PLBD2, PRPF38B, NDUFA5, G3BP1, EIF4G3, ARGLU1, NLN, KCTD12, DDX42, RPS27A, EIF4G2, SEPTIN2, NAP1L1, SSRP1, ADSS2, SMC6, ZFR, PPP1R12C, ISG20L2, SAAL1, CARNMT1, UQCRB, NSA2, SREK1IP1, NUDC, THOC2, PRMT1, TMED2, PPP6C, TUBG1, DDX39A, TMEM123, SPRYD4, TTC3, DHX9, ARRB2, PES1, HEATR3, NAA50, RPS4X, NAA10, HTATSF1, MRPS7, TUBA1A, CYCS, RBM8A, BCCIP, CNBP, PSMA4, ETF1, RBM28, PTPN11, POLR2F, THUMPD1, SLC38A1, CDC37, NOP58, CCDC88A, MT-ND3, XPOT, PNPT1, MT-ND4, POM121, VMA21, TLK1, TARS1, CITED2, UCK2, DACH1, U2SURP, NAE1, UAP1, EIF4B, SLIRP, RRP36, OSBPL9, NARS1, SSBP1, EIF3M, CNKSR3, THRAP3, BTG2, HMGB1, TPGS2, ACSL3, SEPHS2, SERBP1, SNAPC1, SBDS, SRSF1, RAP2C, CELF1, RAN, RNASEH1, EEF1B2, DUS3L, HYOU1, PDCD11, NT5DC2, LRRC58, HDAC1, PM20D2, NME4, HNRNPR, SDC2, API5, HBS1L, RAB2A, PRPF19, IGF2BP3, SIGMAR1, SF3A3, CCDC59, RBM19, RPS21, MTFR2, LDHB, EIF3A, YWHAQ, SNU13, LRPPRC, TEX15, HNRNPA3, KRI1, BACE2, RUNX1T1, ENTREP3, SLC20A2, YBX1, PKM, EIF5, TXLNA, MPHOSPH10, TTYH3, EDF1, ELOVL2, EIF3E, LSM14A, AGPS, PTBP3, GLO1, LARS1, GART, RND3, RRP15, STC2, KCTD3, LENG8, USP36, MBNL1, PER2, MORF4L1, HNRNPF, PTMA, ZNF512B, VCAN, COPB2, APLP2, TMCO1, ANP32A, ENO1, NOLC1, BMS1, CAPZA1, TCEAL4, S100A10, EI24, TRMT6, EPHA7, DDX41, PPRC1, MT-CO2, INSIG1, ATP1A1, PILRB, ARHGEF12, SETD1A, GAL, WDR3, SRM, CHCHD2, POLD1, EIF5B, SRSF8, CHD3, GPX4, HDGF, RHOA, RO60, CCT6A, NXF1, BCAT1, PMM2, HMGN1, IMP4, HSPA9, LYAR, SLC6A15, LBR, TGS1, MOB1A, CLU, CANX, CUTC, PPIG, RBM3, SYNE2, MT-ATP6, MYH10, CNN3, MARS1, NEMF, MT-CO3, IPO7, TOP1, MIA3, CCDC18, TAF15, NFATC2IP, PPARGC1B, VPS13A, KIAA1586, ANP32B, PUS7, DDX46, HNRNPDL, DDX24, MT-CYB, GOLIM4, PDCD2, BAZ1A, RBIS, NUDT21, DHX36, PPP6R1, BRIX1, PSMB2, AMD1, SLC8A1, DNTTIP2, DFFA, NOP56, HNRNPH1, HMGB2, MED4, SMC4, FDPS, PLEKHA3, DYNC2H1, SRSF9, TUFM, POLA1, DDX18, RPL24
